Paper: PMC6141608 (part 1 of 2)
Gene lists read by software from the paper's tables and supplementary files (Rummagene). Names were converted to human gene symbols, whatever the organism studied; row order is not kept.

Column: 41598_2018_32154_MOESM3_ESM.xlsx-LV_vs_IVS-Left_Ventricle_vs_Interventricular_Septum
Caption: Supplementary Dataset 2
Genes (82): NR4A3, CDH11, PTGS1, RBP4, DUSP4, EGR2, NAP1L3, CAPN15, TMC6, NDUFS7, FOSB, CCL21, FOSL1, FBN2, TRARG1, IRX2, RNF208, IL6, EPS8L2, KLHL34, SOCS3, SLC16A9, MYOC, MZT2B, PDE4B, TF, SAA1, DHRS9, ITPKA, SOX18, SELE, ZFP36, GJA5, MYC, S100B, COX6A2, OXCT2, COL28A1, NR4A2, STBD1, FASN, LRFN4, PFKFB3, LAMA5, CIMAP1B, MAFK, SBNO2, JOSD2, TNNI1, RAPGEF4, LEP, IGF2, ADAMTS4, NEB, RGS2, MAFF, CSRNP1, PPP1R16A, FOS, GADD45B, MAP1S, CCDC107, PLIN1, LMTK1, JUNB, KIF26B, B3GNT8, KCNJ3, CHADL, BMX, COMTD1, LLGL2, BRINP3, METRN, POSTN, NR4A1, SCUBE3, ASPN, RELT, ABCC8, MLXIPL, MZT2A

Column: 41598_2018_32154_MOESM3_ESM.xlsx-RV_vs_IVS-Right_Ventricle_vs_Interventricular_Septum
Caption: Supplementary Dataset 2
Genes (424): CROCC, SLC17A9, SLC43A2, MFAP2, CFD, SOCS3, OXCT2, PARP10, MMRN1, ID4, CAPN15, PAPLN, NRGN, ACKR1, GABRA4, PLVAP, PFKFB3, SNAI3, TSPAN4, PLA2G2A, SDF2L1, PTPRS, SPON2, POF1B, SCARA5, PHGDH, MT1M, SELENOM, C5orf46, MYORG, NABP1, PLAAT5, DLK1, SLC25A1, MARCKSL1, ADAMTSL2, RECQL4, ANTKMT, TCIRG1, RNF208, AOC3, TIMP4, NKD2, CAPN5, CYTH4, ACVR1C, LUC7L2, EGR3, SREBF1, RASD1, LAMA5, SIK1, PLEKHF1, IRF7, FST, IGDCC4, TYMP, CXCL2, ALDH16A1, BOK, MAPK10, PROS1, CYBA, BAD, NTRK2, MZT2B, IGF1, GADD45B, SCNN1D, MUC1, SNAI1, RARRES2, SLC12A9, RASGRP4, RARRES1, TSKU, CHRDL1, METRN, TYRO3, ANGPTL4, ADAMTS4, NPR3, CTNND2, TBX18, MEGF6, SLC2A6, SLC1A2, APOA1, COL6A2, NR4A2, WDR90, TPSB2, ZNF703, PLIN1, PTGS2, PLEKHH3, ITGBL1, GPAM, MYO1F, FAM216B, NDUFS7, PPP1R16A, SLC11A1, THRSP, ELOVL6, JCHAIN, ASB12, SFRP4, SLC75A1, CPLX3, ROBO3, EPS8L2, PLAC9, LRP1, ADIRF, SLC1A5, SMOX, CIMAP1B, CEBPA, LMF2, FAIM2, TF, MLXIPL, MT2A, CPVL, HCN2, LTBP2, TKT, GEM, GUCA1C, SFRP1, DIO2, PRELID2, WDR62, NR4A1, DTX1, COMTD1, GLI4, SERPINA3, SOD3, CD14, MYC, DEF6, CHADL, TRPM2, CA3, CAPS, SYNE3, KCND1, BMPER, FBXO2, YDJC, PCK2, NMB, JAK2, FBLN1, UBALD1, EGR1, FBXL15, CAPN10, EPHA7, PHYHIP, GPD1, SAA1, MRGPRF, EMILIN1, IRX2, MEGF9, LMAN1L, SBNO2, C11orf96, PUSL1, ESRRB, ZNF414, NOXA1, CD37, EXD3, AKR1C2, ABAT, H2AX, DHRS9, ARMC5, DOK5, POLR2L, VWA1, SLC29A4, ISLR, TNNT3, HK3, FOSB, ANKRD2, SNAP91, MAP1S, TFPI2, PTPRF, NAPRT, CLMP, BRICD5, LTBP4, FAM184A, FGFBP2, LMO3, RCAN1, CYP26B1, PTRH1, G6PD, GNB3, SLC19A1, AGPAT2, RBP4, GSTM5, BDKRB2, KIAA1755, MID1IP1, OPLAH, TELO2, BCL3, SLC16A3, SEMA6B, NUBP2, MT1A, SLC19A3, RAPSN, SPTLC3, FER1L6, C3, FERMT3, DUSP4, CORO1A, RNF112, SCAND1, TRPC4, ADISSP, NNMT, CIDEC, SH3GL2, CHN2, DPP4, SLC7A5, CDKN2B, CADM3, SLC25A22, OSR1, ADIPOQ, BMP6, C1orf159, CABLES1, DLL1, AKR1C1, PGLS, JUNB, DVL1, EGFL7, MRC2, EVA1B, PKD1, FBLN2, JAK3, SBK3, TIMP1, IGLL5, SPATA2L, SACK1B, DGAT2, PIDD1, ACTA1, TRARG1, ISG15, SIVA1, ZNF711, SPHK1, SASH3, HSPA4L, PTX3, PPP1R1A, CRYM, ARHGEF4, RAC2, GDPD5, CORO7, MAL2, TMEM255B, CD248, TSPO, FGFR4, RNH1, FABP4, CHI3L2, PSAT1, ST8SIA2, ZNF524, ARHGAP39, HP, PIEZO1, STBD1, SCARF2, MEST, SCD, APBB1IP, H1-10, LRRC61, GRIP1, LRRC45, LEP, MZT2A, CNTFR, KCNA6, CAPG, MGST1, AOX1, LLGL2, NME3, SOX18, CCDC85B, FCGBP, GYG2, C1QL1, ZFP36, LMTK1, ARHGAP9, GCHFR, TONSL, MZF1, NTHL1, MME, CHRDL2, COL6A1, PLXNB3, ATRNL1, SERPINA5, OLFM2, STXBP2, FASN, NAP1L3, BMPR1B, EPHB2, RGS2, CACNA1E, AMDHD2, APOE, CRIP3, COL9A3, PC, ADGRG2, RET, CP, PCDH7, TRAPPC5, GAS1, FNDC4, LIPE, LGALS12, CNR1, S100B, CCL2, FLT3LG, PTGES, GABRB1, COX6A2, ZNHIT2, MBD3, CYP2J2, ARHGAP45, ZDHHC12, EDNRA, IER5L, CCDC88B, DOK3, LRFN4, THBS1, MED16, SPI1, KCNJ4, SLC30A2, TNFRSF11B, MIB2, HAS2, SBK2, INPP4B, HSD11B1, PCK1, RBM47, LIMD2, ADCK5, FAM180A, SELL, RASSF7, G0S2, CLDN5, CLSTN3, VASN, PCP4, KLHL13, ASPN, SSBP4, GPC3, CD38, SCN4A, MACF1, JOSD2, ZDHHC24, PEMT, ST8SIA5, LGR6, CCL21, SNX10, PLA2G4F, ZBTB45, PTGFR, GLYCTK, ADH1C, PCLO, NPDC1, ZFPM1, TIGD5, FOS, NAT14, PYCR3, SECTM1, CLIC6, ART5, SLC47A1, CILP, VCAM1

Column: 41598_2018_32154_MOESM3_ESM.xlsx-LA_vs_IVS-Left_Atrium_vs_Interventricular_Septum
Caption: Supplementary Dataset 2
Genes (2499): CLU, LAPTM5, NR4A1, DVL1, SUSD2, PGBD5, AOC3, AIF1L, LGI3, PITPNM3, FOS, XK, TMEM164, TMEM91, TLE3, IVNS1ABP, HPN, ADAP1, SLC9A7, PLOD2, RPS6KA6, CASKIN1, WIPI1, TRABD2B, NFKBIZ, TNFAIP3, RHNO1, PLCE1, PASK, CSF2RB, SAMD5, TWF2, PNCK, AMIGO2, MMP28, ASTN2, GAB1, KIAA1549, CDH13, ELL, BMP5, OGDHL, SLC25A20, KIF24, ANGPTL4, NFXL1, FRMD5, BRINP3, PDK4, ARSJ, MACF1, PHACTR3, GIMAP1, SLC1A7, TIMP2, ALAD, ZFP36, STARD9, PROM1, THBS4, PROB1, CRIP3, STIM1, MMP24, GOLGA8A, GTPBP8, CDKL5, VPS13D, FAM216B, DNAJC12, PKD1L1, TOR4A, DYRK1B, FBXW7, SOSTDC1, MYRF, IGDCC4, KL, SLC25A30, ZNF622, UPK3B, SLC6A6, DES, NDUFAF1, SPHKAP, KDELR2, TFPI2, SACK1G, SLC36A4, PCDHB12, FPR3, UQCC6, CFAP58, KLF8, ARL4C, TMEM121B, DOP1B, TCEAL7, GDPD1, SLC44A1, DGKI, CAV3, BCHE, KLHL3, CSK, TRO, GYG2, PCDHB4, PLEKHH2, NLRP3, HADH, CIDEC, SLC11A1, SH3D19, LURAP1, ACTA1, INHBA, STUM, MAEL, MYOM3, RECQL, NDUFB4, PAPPA, EPHA4, ACKR1, C2, SORBS2, ACAP1, ASB15, PLCG2, WNT2B, ADGRL1, GPD1, LRP8, PAAF1, AAK1, GIPR, LDHB, LZTS1, TMEM163, SYN2, SEC14L2, CTSK, PRKAG2, FILIP1, SLX9, CAMK2D, CR1, ACTN1, GPX3, HBS1L, ELOVL6, CLN8, ERVMER34-1, SEMA4F, SUCLA2, FANCA, FAM114A1, CDON, EOGT, CAPS, MRO, SFRP4, RGS5, HCK, PCDHGA1, RGS16, GRK3, DIAPH1, NANOS1, ADORA1, RRBP1, GNAL, GOLGA7B, ISCU, NRP2, CYBA, NDUFA9, HUNK, CEBPB, PGP, PTPRF, TMEM8B, LDHD, CXCL16, OXCT2, FST, SH3PXD2B, DNAI3, PALLD, ARB2A, PLEKHG4, APPL1, MASP1, ID4, TNNT1, AMPD2, ACSS1, ADRA2A, ECH1, GRM1, CFB, UBXN8, PRPH2, DESI1, PITX2, DYNLL2, NRXN3, SHC3, ISOC1, MYO5B, SH3BP5, DUSP1, ILDR2, GMIP, FEM1C, ABCB7, KRT7, COQ10A, TMEM229B, HSPA6, HMGN5, RBP4, GSTM5, XIRP2, DBF4, NCOA2, RAB32, CRISPLD2, GPR176, ALPK3, TUBA3D, REV1, PLAUR, SOCS3, DBI, COL7A1, CSRP1, APBA1, ANXA3, TCF15, PIK3CD, MTSS2, CHGB, NNMT, ASPG, STX1B, KTN1, CNR1, NDUFS1, TSPAN7, PIK3R5, HENMT1, KCNN2, ATP5F1B, ADAM23, ACADL, PLCB4, PLEC, GDA, NCF2, NOXA1, ARHGAP24, JCHAIN, ZNF821, SMTNL2, TCAP, ABCB9, DAAM2, KLHL36, NFS1, SPACA9, UBE2QL1, TMEM108, PRSS23, LIF, GDAP1, USP46, LRRN2, MLLT3, DNAH11, FNIP2, RASD2, EHBP1L1, RPL3L, SLC2A1, PGRMC1, KIF1A, CYSLTR2, CD300E, TMEM88, MAGIX, GAREM2, FAM78B, MARVELD1, ADAMTSL5, GRB2, HMOX1, TMEM132C, GRB14, SMYD1, TMEM140, SLC25A34, LITAF, AVPI1, IL15, SFRP2, RALGPS2, AMD1, DDR1, ITM2C, PDE4B, ZNF774, KCNK1, LGR6, DDIT4L, PHGDH, HRC, CCN1, NDNF, PCK2, CA13, GARNL3, STK38L, GPR3, SREBF1, MUC1, TRAF4, MTCL2, MYOM1, DMGDH, P2RX6, HDX, IDUA, LARGE1, PPRC1, DPP4, KCNT2, DGKZ, AASS, GUCA1C, MYO5C, ITPRIP, ABCC9, DBNDD1, ATP5F1C, CDKN3, ADAMTS4, SIRAL1, INTS6L, NCEH1, FGFR2, ID2, CCDC93, UBE2G1, LHPP, FLNC, ZNF385B, CCDC141, PTPRZ1, B3GNT5, STRN, TKTL1, ITGA9, MSANTD2, POF1B, SLA, MZT2B, TMCC3, ZBTB21, CLIC5, NECTIN1, HECTD2, SH2B3, SECTM1, PODN, CDK20, MOSPD1, FOSL1, BAIAP3, LRRC14B, DECR1, SLCO2A1, ETFDH, SULF1, SH3BGR, MMRN1, PDE1C, CDKN2D, FMO5, CAMK1D, EXPH5, TRAF1, HJV, DGKG, FAM107B, FANCD2, HAPLN1, FHL1, SH3RF2, JAK3, MAP3K20, SLC24A3, NAGS, SFRP5, HAVCR2, SLC14A1, MID1IP1, KRT18, EGLN3, RHOU, VAMP8, NDRG2, PANK1, ANKRD34A, ZNF608, MLPH, C1QTNF1, PCYT1B, ERBB4, SSC5D, CNTN3, OLFML2B, XIRP1, RAP2B, WHRN, TSC22D2, DENND5A, TUBA4A, TLL2, PARP1, MTCL1, ETFA, DSC3, RADX, GPR157, MECOM, TDRP, PALMD, SELENOM, PDE4DIP, NEK6, HYAL1, SOX15, LGI4, CEP126, TMEM97, COX10, NIN, SLC25A3, SHB, CD36, PRR16, HEXB, STXBP2, ZNF365, PCBP3, RNF112, NLGN1, RHAG, FRAS1, ELOVL7, SCN9A, SNAP91, RNF215, KLHL24, IFNLR1, NUDT16, SELPLG, JAK2, PNMA8A, SGCD, SLC7A11, KCNK5, SERPIND1, P3H4, TGM1, MIMS2, REC8, IL7R, SCN7A, DNAH14, PTGS2, PLN, SLC38A7, IRF5, PAOX, CCDC68, STAMBPL1, UBE2H, SNX25, H2BC21, CXCL2, GRIN2C, TCAF1, PGAP1, UBA3, SERPING1, CACNA1G, FLNA, CNTNAP3B, PHACTR1, ASB14, IL6, PCSK2, IER3, DMAC2, S100A8, MYL9, SLC6A16, APOBEC2, STAC2, SHISA5, STAT5A, KLHDC8B, ANKRD33B, E2F8, KCNA5, ENO2, DHRS7C, XPNPEP2, BMX, PAG1, FASN, MTHFR, RNF208, SERP1, PCK1, SH3GL2, PFKM, GXYLT2, PCOLCE, PINK1, FBXO41, TRIQK, EPOP, MAOB, APOA1, PTPN14, TMC6, STOX2, VIPR2, NR2F2, COBL, RD3L, SALL2, BEX4, CD44, ADAMTS17, ATP8B2, ENOSF1, COL8A2, HSPA4L, SCN1B, SMCO1, PTPRM, MYL4, TMEM54, GRIP1, ARAP2, ANKEF1, DSP, VCAN, ANXA1, DSG1, LYSMD4, BICDL1, CRIP1, SYT4, SNCAIP, SACK1B, ZNF521, ARVCF, SSTR5, TBX18, INPP4B, NAV1, DNER, FEM1A, BTG3, SPOCK1, PRODH, LSMEM1, PDE10A, LONRF3, XYLT1, NEB, SOAT1, HOGA1, TCP11L2, FAM228B, ANGPTL7, L3HYPDH, SPSB1, AK4, SCRG1, EFNB3, SLPI, HIP1R, CBFA2T3, KCNMB3, INPP4A, LRRC7, SOBP, GAL3ST3, EMILIN2, CHN2, ABCC3, BEST1, TMEM98, ECSIT, INSIG1, UPP1, SYTL3, ITGAL, TTN, TNNI3, CREB3L2, IL4R, KIFC3, TRIM63, PLCL2, FABP3, LMOD1, C1R, UBN1, SERPINB9, IKZF3, NUAK1, NR2F1, PYCR1, SOX8, ACTR3B, WWC1, VWA8, CACNA2D1, PYROXD2, RND2, F8, SOD3, KBTBD12, IRX3, FAP, TENM2, CD37, VXN, NABP1, CD248, PDP1, TF, F5, PXYLP1, PTGER3, BCAR3, PFKP, SMYD2, P2RY2, PSRC1, SCAMP5, CCDC3, TNNC1, TST, NTNG2, VASN, FKBP11, SKIL, NPR1, CLMP, HK2, OR51E1, HS6ST3, SIX4, PXMP2, GAS1, ASB11, FAM124B, ACSL3, NRG2, FERMT3, LRRN3, SLC25A42, WWC3, EMP1, NR4A2, KCNK6, TMEM272, PPIB, ECE2, ITGA2B, PANX1, COQ2, ERRFI1, MGARP, GRIN2A, EFS, RUBCNL, SORL1, TMEM37, ADM, FBXO17, CCBE1, ANKRD23, SPR, MFHAS1, PLAT, TM6SF1, RNASE4, GIPC3, MYH11, KDM6B, GLA, COLQ, TP53I11, GLI2, SLC67A1, FHL2, N4BP3, PDHX, LACTB, FAM184A, ZNF503, ST14, APBB2, MYL12A, TYROBP, PPP2R5C, PITPNM1, ADH1C, HOOK2, DGKA, HIGD1A, SSPN, GATD3, SLC20A1, NAP1L3, BCKDK, MNMIP1, RAB27A, ZC3H12A, PYGM, SLC2A3, CD300LG, ADAMTS1, HAS1, GCAT, MFAP2, PLEKHG3, SACK1H, ITGBL1, ADIPOQ, AKR1A1, CGREF1, ZDHHC2, DHODH, UQCRQ, SLC30A5, DDX43, ALDH6A1, TNNT3, PYGL, TNFRSF12A, MRM1, ZFP37, SSR3, SOX10, AMN1, CAP2, HADHA, ALS2CL, CXCL8, STAT4, RIPOR3, C11orf21, TRMT9B, GJA5, ENPP1, RPL3, SGCE, WNT11, P4HA1, ABCC8, ALDOC, SPI1, CIP2A, RBM47, CHST15, DOCK5, PLEKHA4, TRUB2, LMLN, FDX1, ARRDC3, GPR65, NGFR, MCOLN3, HRH1, CD1D, CPLX3, FAM151A, THRSP, NRIP3, RAPGEF4, RORC, RNF157, SMPD3, SBK3, ENO3, AKR1C1, CRYAB, ACADVL, ZRANB3, NHERF2, HCN1, NLRX1, SLC52A3, TLNRD1, VIPR1, TNFSF14, PPARGC1B, IL1B, CGN, PPM1E, SDK2, ZNG1F, EYA2, BASP1, PKHD1L1, GEMIN4, ACP5, CLDN1, PLP1, PI15, SCN2B, XPO4, NAA40, FMOD, DBNDD2, BDKRB1, GABRB2, GNA15, LRTM3, PAWR, OGDH, COL6A6, TNIK, REPS2, CLDN15, PREX2, LPAR3, AOX1, RNF150, EVA1C, GDF6, RTN4RL1, PTGS1, MAPKAPK3, ARHGEF6, NAALAD2, OTOGL, CAPN5, KCNJ4, ACTB, IGF1, LGALSL, PLVAP, SLC30A3, BCKDHA, THSD4, TSPAN11, ADGRG2, PHLDA1, ADGRB2, RDH5, H2BC12, GREB1, TMEFF2, CCSAP, PEA15, PEX5L, CIB2, DOK5, MLLT11, CHST6, FLVCR1, TNK2, ADGRL3, KHDC1, CDCA2, ADAMTSL2, SPN, DIXDC1, SLC25A46, SHROOM3, ITGB5, ACSL6, SMPX, LPAR6, CACNA2D2, PDE8B, PLA2G15, PCDHGB2, CAMK2N1, C2CD2, ABLIM2, CLIP4, ZBTB20, TMEM38A, PTGFR, FAM107A, NDUFS3, EDNRA, ACAA2, DNAJB11, CRHR2, KLHL29, ADHFE1, C3orf52, DCUN1D2, CDR2L, GALNT16, EGR2, APOD, IKBKE, MYD88, NOMO3, OLFML3, RAB34, BTG2, MGST1, IGSF11, TDRD9, PHPT1, RAP1GAP, BCL3, AGTR1, TRAF5, G6PD, GRAMD1B, FCER1G, C19orf47, ACADS, P2RY1, SH3BP4, RASSF9, PAQR4, FOSB, B4GALNT1, GPM6A, TLDC2, VSNL1, CHST9, HS3ST1, MYH6, PLXNB3, ST8SIA6, MYOC, SCRN1, TMEM178A, SIPA1L2, IGFBP6, SBNO2, BOK, DIO2, ADAMTS5, FCN3, H2AC6, ALPK1, CTH, ANKH, MYO5A, MEIS2, FAM89A, SHROOM2, ADAM9, CDHR3, BNIP3, DOCK11, DOCK10, GADD45G, SLC16A1, BHMT2, TBC1D4, PDLIM4, PRKAB2, ST6GALNAC1, CDHR1, CLIC4, NPPB, PPTC7, SEMA5A, NFU1, EMILIN3, EPHB6, GCA, S100A9, PPM1K, ERC2, LARP6, KCNMA1, RAC2, SLC1A2, SERPINH1, PLA2G2A, RAG1, KCNJ8, LAIR1, HEY1, SPON1, PARVB, GRIK5, TRIM54, CABLES1, ITGAV, IRX2, PCDHGA4, SAA1, GALNT7, PEG10, SCD, ISLR, NSUN7, TMEM39A, WDPCP, SPX, PTPMT1, ABHD18, BOC, LXN, SPAG5, ACLY, CNTNAP3, PER2, COTL1, SLC41A2, SV2B, MAP3K8, CD8A, KLHL38, EEF1A2, PPP1R12C, RASD1, CKMT2, UBAC1, CRYM, PRDX1, GUCY1B1, ASB2, PTPRS, CENPV, GLP1R, NPPA, CNTN4, LRRC2, RASGRP1, CFAP61, CHODL, GRIK3, SOX9, ZDHHC13, TTLL7, MIEF2, ARHGAP9, FOXN2, THBS2, MAP3K5, CXADR, BCL11A, FRMPD2, PKD1L2, GYPC, SFRP1, SLC25A22, AGPAT2, S1PR2, ENTPD7, PERM1, NMRK2, WDR76, UPB1, GPAT2, TLCD5, CABP1, LY96, ASIC1, PCDHGA3, LAMB3, TIMMDC1, CALD1, SLC5A1, MAST3, SLC1A3, GJD2, CCDC152, PLXNA3, TRPC4, SLC12A7, TPBG, QSOX1, TGIF1, KRABD1, VWF, RHBDL3, MSS51, FNBP1L, SERINC2, MGP, CSTA, ALDH1L1, RCAN1, MYRIP, MT1M, SLC22A5, AFF3, HS6ST1, NEK7, SLC45A3, DACH1, CA11, DSE, TMEM45A, NES, SLC35F2, SELP, CD58, ITGA8, ADPRHL1, CLDN18, BMPR1B, PAIP1, DIPK1C, GABRE, LDAF1, PTK7, ADAMTS12, LSMEM2, KAZN, KMT5A, FAM110B, CFI, MEDAG, BEX5, FGF11, MLXIPL, HTR4, NTM, CHI3L1, RPP25, PTK2B, STMN1, RARRES1, PLAAT5, BTG1, KIF21B, ITGB3, KCNA6, SULT1C2, GCNT1, PBXIP1, SYTL2, KCNMB2, SLC11A2, TESK2, PGM1, GRK5, SDHA, IL17D, CEBPA, PGPEP1L, SLC6A8, DHRS9, EPHB2, ROR2, ADAM11, MYBPHL, PRKCD, TCEAL2, ADAM22, CEP85L, OTUD1, BST1, PCMT1, ST8SIA1, AMPH, HMGCS2, GBE1, SHLD2, TUBB6, C2CD4C, DNAJC6, TMEM139, RABGAP1L, SLC39A8, TLL1, ZNF366, RHOQ, PWWP2B, ITGA3, TRIP6, GABRB3, RGS4, MYOZ3, EEF1A1, ADRA2B, ATP2A3, RTN4, SCARA3, PDE11A, DPYSL4, MTUS1, CA12, LDOC1, TIAM1, GALNT12, H1-2, UBXN10, ADCYAP1R1, CPNE4, NAP1L5, C12orf60, MAL, AGBL4, TSLP, CCN5, EPDR1, GPRIN3, MN1, TIMP3, VSIR, TRAM1L1, PCDHGA6, EML1, FRK, ACTG1, PCDHB10, LMAN1L, DYNLT1, ECI2, SIMC1, CAPN3, LPL, LRP2, ASIC3, SAMSN1, IL1R1, ABCB1, TAGAP, CHI3L2, VASH1, DAGLA, ADIRF, NCAM1, FASTKD5, SLC35D4, DERL3, PHETA1, SATB2, STX2, NIPSNAP3B, NPTXR, CFAP126, WASHC2A, GMFG, CA5B, LIN9, BHLHE40, TPM4, ARMC5, RNF175, SHLD1, FBXO2, ADAMTS2, GIMAP8, SCN4B, ADAMTS8, DUSP26, CLCN2, GRIP2, RASSF5, MLIP, LRMDA, ATP10A, KCNA4, TRARG1, CTNNBIP1, TULP3, OIT3, GABRA4, PLD6, SCARF2, PTPN5, SLAMF8, COL16A1, NCF4, SYNPR, CLEC2D, HOMER2, PRKG2, DUSP6, VPS8, C10orf71, FRMD4B, FCGR2A, WT1, SCD5, RIPK4, GRM8, RASSF2, ECRG4, RAI14, FLRT3, FGL2, SNAI2, ABAT, LEP, PRR3, CRLF1, REP15, FHOD3, SCARA5, SLC28A3, OGN, CALB2, GBP4, SOWAHC, ZNF610, F10, PCDH12, ST8SIA2, TUBB3, ABRA, REXO2, ANKRD44, BMP7, LOC728392, CLCF1, GJD3, CPNE5, RARA, PAK1, MMP19, HAND1, APBB1IP, KLHL26, FZD8, UNG, MAN1C1, WIPF3, MRGPRF, CENPN, SLC6A4, COL13A1, DLD, VNN1, KBTBD8, ATF5, GPR85, GATA5, PHTF2, ENOX1, TENT5C, BEX2, PLA2G12B, CPXM1, AMPD3, AR, ACAT1, BDNF, PCYOX1L, TNFRSF10D, CYS1, SERPINA5, XPR1, CCNL1, AK3, DYNC2I2, RPE, PPFIBP1, ELOVL5, TPRN, FAM13C, SMAD7, THBS3, SPTLC3, KLF10, GCSH, POLM, NUPR1, CTTNBP2, LLGL2, FOXC1, CD83, EML5, NALF2, RAB11FIP1, PRKCA, ABLIM1, TEAD4, PLEKHO2, NKAIN2, CCL11, GKAP1, SDR42E1, ST3GAL6, SLC7A5, APOBR, PHF20L1, NAT14, FAM78A, SYPL2, DHTKD1, IRX5, PKP2, CXCL1, FBLN1, LIMD2, GPAM, PPP1R1A, FAM81B, NALCN, SLC19A3, MAP1B, C1S, BCL2L13, MID1, GPNMB, DOK6, NFASC, MCAM, MYH7, IGFBP7, HMOX2, ZNF710, ARNT2, QPRT, RAB33A, TGFB1, SMOX, IZUMO4, MYBPC3, NME4, PCDHGB3, CDIN1, RBP7, KRT8, ARHGAP1, CFAP69, TGFB1I1, ERBB3, CPXM2, EPM2A, CATSPER2, CACNA1D, PIM2, FAM241B, TRPV3, CCN2, IP6K3, SLC47A1, FLRT1, FPR1, MB, RCAN2, PLA2G4A, HPSE, CISH, ASB12, RAB21, MCCC2, ROBO3, EREG, LPIN3, CTNNA3, SHISA4, SRC, STK39, VGLL2, AKAP6, MRPS23, CCDC181, ALDH1A2, TUB, ACHE, ITLN1, TRIM45, UPK1B, CMTM7, VEGFD, KCNT1, ANKRD37, HES1, ARHGEF26, SPP1, TGFB2, TMEM116, CLSTN3, ZNF385A, BRSK1, PTPRQ, SEMA3A, NFATC2, SEMA4G, CPE, CD47, PRUNE2, ZNF704, MAP6D1, EDA2R, DRC4, LDLRAD3, TTYH3, FNDC1, APLN, CRACDL, INSR, CYP26B1, IL17RD, RCN3, MYLK4, GLDN, GDPD5, RASSF8, ACOT11, SYNPO2, TLR2, RDH10, IER2, IL5RA, EPB41L4B, CDS1, ELOVL2, SNCA, TSTD1, SSX2IP, NRXN1, KLHL7, CEP83, PARD3, GSE1, KIF3C, RBM20, TPGS2, CDK14, PTGFRN, PHLPP2, IGLL5, SLC44A5, ATP1A2, TMT1B, TUBA3E, FADS1, KCNJ5, SFXN2, PDK3, KLF4, LPAR5, LILRA6, SBK1, TARS3, LILRB3, ENPP5, FYB1, C1orf198, SERPINA3, PARD3B, PLEKHB1, CARMIL1, MFSD2A, PRDM16, SERPINB8, MYOM2, DUSP2, BAMBI, SESN3, ACSL1, ANK1, CLEC4E, ECHS1, ACBD5, DHCR24, PLEKHO1, PLEK, TIPARP, STXBP6, EGR1, CHSY3, CHD3, RPRD1B, KY, MRPL19, ADGRF5, DAPK2, KCNE4, MYO1D, EPGN, CCDC120, BMP8A, CABLES2, RFX2, HSF2, TMEM119, SPHK1, USHBP1, CCL2, CSRP2, ZFP57, NRK, CCDC88B, SASH3, CPT2, FBN2, IKZF1, CD81, DPT, ALOX15, GNMT, SULT1A1, MAB21L2, TENT5B, SLC41A1, CHSY1, SNX18, MCF2, GLIPR1, HEY2, KCNN3, SLC25A43, DYRK2, ARHGAP45, PITPNC1, MAPK13, SLC31A2, MAP2, CPLX1, LGALS3, MYH15, NINL, CEMIP, LIMCH1, PCNX2, PODXL2, ZNF93, SYT7, ARHGAP18, RASL11B, SAT1, MYL7, PDE4A, MT2A, CSF3R, ALOX5AP, PLPPR2, TLCD3A, LMO4, DPF3, DUSP15, CCDC71L, ZNF711, NUDT4, H2BC5, CIMAP3, CORO1A, CNTFR, BIN2, SLC43A2, MYOT, NOL4L, SQLE, IRX6, TNFRSF1A, MYC, EBPL, MYO1F, PDE3A, MCUB, TAGLN, HADHB, RELT, MSX2, SCARB1, MEGF9, TNNI1, TCF7L1, PHYHIP, CILP, CXCL14, FDXR, CCDC163, METAP1, CYP7B1, PFKFB3, LINGO1, PRICKLE1, PAPLN, ITGB8, PIH1D2, SLC1A5, FKBP10, LRCH2, RARRES2, SLC25A25, H2AX, PLSCR4, FGF18, SELE, MAP6, NOTCH2, PDE6B, PCDHGC5, IRX4, CASQ1, IMPA2, GRIN3A, GPIHBP1, LMOD3, SAMHD1, ASPN, SVOP, TAF4B, UNC13D, FASTKD1, PSTPIP1, PNMA3, KCNIP2, C16orf89, BACE2, P2RX3, QRSL1, HOOK1, TEC, SLC25A21, EAF2, S100B, RNF138, SNAI1, KALRN, MEGF6, CBX2, CREB3L1, ACOX3, ADAMTS3, THBD, EHD3, USP51, PNP, CDKN2B, PAFAH2, STING1, PACSIN3, KCNK3, SEMA5B, VWDE, DLG4, HFE, KCTD17, SYNE3, KIF2C, USP36, BTNL9, PXDC1, CLEC7A, CLIP3, CCR1, LRSAM1, C5orf46, TMEM120A, FAAH, ACTN2, CLDN11, EVL, ASB4, EDN1, ARHGEF4, SPTBN1, IDH2, SLITRK6, ITGA10, COL4A6, FOSL2, LSAMP, PRKAR2B, PCYT2, IPO13, ADAM19, DZANK1, SINHCAF, GNA14, DKK3, CPTP, TBC1D8B, ITGAX, MUC16, IL18, TAF3, TJP2, SPRY4, UGDH, KCTD1, NFAM1, ACSM5, OSBPL6, PRAF2, GNAO1, FLG, NDUFAF6, SNX8, IRS2, PTPRH, FJX1, TYMP, HLF, PATJ, CHL1, HR, NT5DC2, ACTG2, TBX5, MGAT3, RGS2, SELL, CYB5R1, EGFLAM, PCDH20, MPPED2, SGSM1, PAIP2B, BAIAP2, PGAP2, MYOF, GATM, SLC2A12, LGALS12, COX7A1, GPX8, CDO1, BARD1, C3, SMO, PRDM8, TMEM40, FARP1, CMTM5, COX4I2, WASHC2C, MYZAP, PLCB1, TFF3, RIMS3, PEX7, GPRASP1, ART3, NPR3, SLC2A10, CPED1, KCNC4, RNF149, C1QTNF6, DLG3, GFPT2, ZNF280B, PNMA2, ST3GAL5, COL24A1, DNAAF3, MBNL3, RNF216, AKAP3, ALAS1, NUP210, PRR32, TM4SF18, CDC42EP2, PARD6G, HCN4, LCOR, MTIF2, RPL39L, SERPINB2, ZBTB7C, LILRB5, PLIN1, HSPB7, HSD17B14, MYPN, TRIM55, SMIM1, CCN4, RBBP9, TESC, CCDC85C, FAM110C, PRELP, MYH7B, RTN1, STARD5, IGFBP4, CHST11, SANBR, MNDA, EGR3, ARHGEF5, MTMR7, CD69, PPP2R3A, PHYH, BNC2, CKS1B, RAB17, CNN2, EPB41L3, RPUSD4, HPR, RELN, GLRX2, COQ9, MFAP4, FGGY, AFG3L2, COMP, ZNF300, ZBTB16, SLC35G1, VIM, ROGDI, VAMP5, GPR173, TIMP1, SKAP2, RENBP, IRAK1BP1, FMO3, LCP1, PDZRN3, OSMR, TNS1, BDKRB2, HSD17B12, ACSF2, GLB1L, SHTN1, STON1, TIMM8B, KIF17, SGK1, LDLR, MAFF, TMEM176A, MZT2A, C5, L1CAM, SLC15A2, SLC5A12, MDK, GUCY1A2, SERPINF1, ST3GAL1, ANKDD1A, SLC38A3, DPYSL3, PHLDB2, THRB, TNFRSF8, THBS1, ZFP36L1, CEMIP2, DLL1, SAXO6, MPZ, MST1, BGN, TMEM218, KIAA1671, STEAP2, GPATCH2L, MTHFD1L, TXLNB, ATP1B3, AMOTL1, FSD1L, CD63, ELF4, PCDH7, ZC4H2, AMIGO3, TMEM176B, CYTIP, LMNB1, YIF1B, EPHA5, AEBP1, DAPK1, METTL1, HEPH, CADPS, H3C6, RNF144A, NCS1, USP13, DOK3, STARD4, CHN1, ADCY1, GADD45B, APOL6, GALNT17, PLA2G5, VCAM1, TRNP1, COL14A1, MME, IRF8, CD53, CDH2, CLUH, PNMT, TRPS1, SLC22A4, OLFM1, NOMO1, ADGRG6, TWIST1, TTPAL, ELMOD1, MAPK10, LRRC49, SLC29A4, AXL, PCSK6, C22orf23, C11orf96, MAL2, KIF1C, C5AR1, TLR3, JHY, MYL2, MT3, POPDC1, RASGRP4, JAKMIP3, ZNF273, PATL2, MYBPC1, CTSC, MYLK, ACO2, GPR146, MXD1, PJVK, MRPL46, LILRA5, CLCNKB, ELN, LILRB2, HBB, ARHGAP30, NR4A3, RTL9, THEMIS2, GNB5, B3GNT8, ULK4, VAV1, KCNQ3, ENTREP2, MEST, UAP1, LBH, FEZ1, PTAFR, IL2RG, GMPR, CPAMD8, TRPM7, MRPL33, TMEM65, ADCK2, WDR31, CCDC85B, KCNAB2, HOMER1, UCHL1, CEBPD, DACT1, AKNA, HPCAL4, HP, MRC2, NMB, CMSS1, PAQR9, SHD, PLCL1, KCNMB1, CTTN, HACD2, SIRPA, MSLN, RHOD, MNS1, RHBDL2, CEL, INPP1, DIRAS3, F2RL3, BNC1, GCNT2, GPR183, HAS2, FGD4, DUSP3, EXTL1, AQP9, CRTAC1, COL4A5, ETV5, VTN, PFKFB2, CDR2, PRKAA2, VWA1, THY1, PPP2R1B, AKR1C2, L3MBTL4, MSMO1, FAM234B, CUTC, SCUBE3, TNC, ATP6V1C2, CAPG, BID, FLII, AGAP2, HIGD1B, LOX, ZBTB43, EDA, DAP, COX5A, BSPRY, RALYL, SRGN, SLC17A9, JUNB, SEC14L5, NRAP, MAGED1, NDUFS4, FMO2, TIAM2, GRHL1, C1QTNF9, PTGIS, COL1A2, CD200, OSBPL3, SMOC1, TNFSF10, CADM2, EPS8L2, CELSR2, CA8, VSTM2L, C9orf40, KCNJ3, MT1F, BCKDHB, GPC1, ALDH18A1, SBK2, PRRG4, GRPEL1, SBSPON, IFIT1, ROBO2, ZSWIM5, CTSF, PTGES, SYT13, ZNF367, RASGEF1B, NRTN, ANKRD2, SLC9A5, FGR, SERPINI1, RASL12, TM7SF2, AZGP1, OSR1, PKDCC, TSPAN2, COLEC11, DGAT2, GEM, CHRNE, AKAP12, DLL4, FTL, SULT1C4, PROCR, SLIT3, CMYA5, DDO, SELENOH, MAP3K7CL, SLN, VANGL2, EFEMP1, MYADML2, PPP1R3A, WWP1, GPC4, TMEM143, ANKRD18A, LMTK1, ACE2, SHF, PTX3, TNFAIP6, GADD45A, NCR3LG1, CHRDL1, STARD7, KCNA7, AFAP1, CFH, NEMP2, CYB5R2, NPY1R, ANKRD35, TBX3, RETREG1, RBP1, PTPRC, ACVR1C, LPCAT3, FYB2, CYB561, C1RL, KIDINS220, CD86, GCK, VIT, CCL18, CA4, RUNX1, COL21A1, NTRK2, NBPF10, FGF13, UQCRC1, GUCD1, TUBB2A, BDH1, GPT, LYRM1, FUOM, LAMA2, PPM1H, SLC22A17, ACTA2, ZNF331, DBT, SPMIP4, CLSTN2, FRMPD4, SOX5, CPVL, KCNQ5, ASB10, PLCXD3, GON7, MAGEH1, BMP2, C1QTNF3, AUTS2, PRICKLE2, MAFB, HAPLN3, REEP2, CYP4B1, PAM, TINAGL1, NDRG4, SYBU, PLLP, SIK1, AQP7, NAP1L2, MRPS18B, MTTP, ADCY9, DUSP5, MR1, DGCR6, TLN2, SLC25A4, CLTCL1, ALDH1A3, CES2, SERPINE2, STK26, DST, MCTP2, SEMA4A, TRIP10, NUDT13, NEU3, ADGRD1, PSAT1, CADM3, PDE1A, ADRA1A, CCDC80, ANGEL1, ANGPTL5, PLEKHA1, FBLN2, HSPB6, COQ8A, TPM3, MCRIP2, EVC, BZW2, C17orf107, PCDHGA5, BSG, ACTRT3, GPSM2, MBOAT2, TBX15, OLFM2, ROM1, SH3BGRL, EMP3, PDE3B, CXCR4, ADAMTS7, CASP6, SLC38A4, MATN2, TRIL, DENND2D, PPP1R1C, TMCC2, ASNS, IRAG1, ZBTB25, MACROD1, FLRT2, TNFSF4, MLYCD, TRIB1, DUSP10, IER5L, LMOD2, ASPNAT, LCLAT1, WDR49, NPTX2, KRT19, SIRT4, KCNJ2, WASF1, EFCAB13, DSEL, SLC35F1, GSG1L, TIPIN, RUNDC3B, ALDH5A1, CCL21, CIBAR1, SRRM3, CES1, IL33R, EYA1, OTULIN, GJA3, GPRC5A, CDKL2, APOE, SNX22, STK17A, SLC1A4, MSR1, CFAP263, AVEN, PTPN3, FNDC4, CD28, SRGAP3, TENM3, EFR3B, DUOX1, SPIN4, MYL3, TOP6BL, DNALI1, GPM6B, PACSIN1, SLC30A2, ICAM1, PCDHGC4, EFHC2, PRG4, NSMF, CDK2AP2, GPCPD1, TMEM100, CRISPLD1, CCL13, FAS, C7, ARID5B, CD109, KLHL32, KLHL4, STEAP1, ITGB4, NUAK2, POLB, LONP1, NMNAT2, ZC3H12B, ARHGAP28, FLT1, STAP2, KLHL42, MYOZ1, TRANK1, ANKRD28, PIM1, PWWP3B, CEP15, RGMA, EEFSEC, CPNE8, DSC1, HEG1, RILP, DERL1, DUSP4, USP2, ADGRE2, PKNOX2, SH3YL1, ZHX2, CFAP77, SNX10, PNMA8B, UGT2B4, FAM217B, ATP1B1, FSCN1, SLC9B2, NTN1, EPHA7, GRIK2, PCDHB9, SERPINA1, LMO3, PLK3, KCTD9, SPIRE2, PACRG, BMP2K, HSDL2, GHR, STC2, IL16, EYA4, COL23A1, HRH2, PLAU, DCTN1, CYTH4, GCDH, SLC16A7, FAM180A, TYRO3, CSRNP1, MT1A, SETD6, SERPINF2, TMEM223, GGH, TCEA3, GYS1, EXOSC5, TNFSF13B, PKIA, ZBTB38, ABHD10, SERTAD1, SERPINE1, CP
